Paper: PMC10844683
Gene lists read by software from the paper's tables and supplementary files (Rummagene). Names were converted to human gene symbols, whatever the organism studied; row order is not kept.

Column: JCMM-28-e18108-s003.xlsx-Sheet1-gene
Genes (654): CALML3 AQP3 PLXNB2 ADM SCNN1A HMGN2 TP63 C12orf75 RRAD CD24 TMPO CD68 SERPINB4 RESF1 VSIR KRT13 CEACAM7 GABARAPL2 RANBP1 ARHGAP27 LAMB3 HCST MMP7 H1-2 H2AJ GCNT3 S100A7 FOSB UBE2T TIMP2 MX2 CAV1 ZFAND2A TTC9 SKIL BICDL2 PLEC COXFA4L3 SDC4 DSC2 HSP90B1 TMSB4X LYNX1 CREM H2AX EHD1 SERPINB2 PADI1 LRP10 IL1RN ITPKC CDA LGALS1 MYH14 ARHGDIB IFI44L PITX1 SDR16C5 TMC6 SERPINB3 DNAJB1 SAMD9 RAB11FIP1 GZMB COTL1 CENPE TXNIP RPA3 P3H2 YPEL3 BHLHE40 LRATD2 XBP1 MT2A MUC4 KLK8 PDIA3 SPANXB1 S100P NR2F6 NUDT1 SBSN TMEM59 SDCBP2 MXD1 HMOX1 FOSL2 COX7A1 MROH6 LITAF S100A8 SLPI KRT78 CD7 AURKB QSOX1 CALM2 ALDH1A3 SPRR2F LGALS7 VIM S100A7A PRC1 PPL MMP10 KLK6 PAQR7 MALL KLK11 SMC4 NUF2 ADGRF1 SPRR3 SPINK7 CAPNS2 RAB25 PIM1 CKAP2 DEFB1 SPRR2E SAA2 RGCC PDLIM5 CXCL17 LGALS3 PTHLH FST RIOK3 FLNA ERO1A ANXA11 ADIRF CD82 VMP1 DHRS3 EHF TJP2 CEACAM1 ALDH3B2 MARCKSL1 SH3BP2 BCAS1 CKLF FXYD3 GLTP DUOX2 TMEM40 S100A12 CLU PRDM1 NNMT TSC22D2 NECTIN4 GRHL3 SPRR2D COXFA4L2 P4HB GADD45B UBE2B KRT8 TMOD3 CTNND1 SOX9 TMEM45A RBM47 TMPRSS2 VWA1 VPS37B UBE2H PDPN NDRG2 RNASE7 BNIP3L PRSS22 C1S BPGM CTSL PERP FGFBP1 TYMS ICAM1 DAPP1 SLC60A1 DDX17 EMP3 C1orf116 HSPB1 SRGN TUBA1B YPEL5 CLDN4 LMO7 CALM3 CXCR4 SLC2A1 IDS CRABP2 SPINT1 H2AC6 RNF39 TMPRSS11E SLURP1 NAMPT PLK1 POR CRB3 IGFBP3 EREG PEA15 SACK1A NCCRP1 CASP4 CDH16 SRD5A3 LSM5 RSAD2 KLF6 CXCL14 SPSB3 GMFG FN1 HMMR RHBDF2 STEAP4 JUP EPHB3 GNLY H2AZ1 SULT2B1 CLDN1 IGFBP6 AGR2 PTK6 USP6NL KRT7 PTPRC KRT15 SLC7A5 SMC2 LYPD2 KLK13 TMEM79 CLCA4 TMPRSS11D SMG7 PDLIM1 CRCT1 NOTCH3 FLG HSPB8 CALR HELZ2 ATP6V1G1 CENPN TGFBI HES1 H2AZ2 ZFP36 TNFSF10 GAN CST6 GRB7 CCNB1 TMEM45B IVL CDK1 PRSS23 NECTIN2 VSIG2 LIMA1 CDC20 MT1X SLC6A14 HMGB2 B4GALT1 CXCL10 CSNK1E RAB11A FAM3D CRIP1 MAP1LC3A HSPA1A GCHFR KPNA2 LCN2 RND3 CENPA CALML5 EZR PCBP1 RNF149 DUSP4 SPNS2 EDN2 TSPAN4 DNAJB6 FSTL3 CSTA MT1E TGFA SPANXC TMPRSS11B PTGS2 PTMA OAS2 WDR26 CMPK2 KIF22 INHBA KRT16 PBK ALOX5AP SERINC2 GABRP ZWINT GTSE1 KRT6B CD3D AURKA TRIM29 MKNK2 COL12A1 ID2 MUC1 TSPAN1 LIPH BUB3 HEBP2 MAL2 LYN KRT80 RABGAP1L UGCG EHBP1L1 KRT19 SERPINB13 CD46 NIBAN2 SPRR2A PFN1 PARP14 DLGAP5 HLA-E HSPA6 TNFAIP2 KLK12 PFKFB3 SNRPG FABP5 IL36G KIFC3 SLC3A2 DUSP16 RGS1 PDZK1IP1 CORO1A BCAM DEK JUND ACTN1 DSP ANKRD37 ARL6IP1 ITGB1 LYPD3 CEACAM6 SPRR1B PTTG1 GLRX UBC H4C3 SELENOP ISG15 KRT23 GSN PRSS8 TRIM2 ERBB3 B3GNT3 RDH10 CEP55 TIMP3 DEFB4A TACSTD2 ID1 SERPINE1 MPZL3 CDKN3 IGFBP7 MAFF SAT1 TSC22D3 RASSF5 KLK10 APOBEC3A TMPRSS4 CDH1 PCLAF FTH1 MPZL2 PTGES ITGB4 KCTD11 LTBP1 PCDH1 FAM25A CEBPB S100A14 ACTB CPEB4 TUBB LCE3D CDCA8 MAP3K8 S100A4 PRNP DOCK9 RHCG DTYMK KLK7 VEGFA PSCA PKP1 BBLN SMIM22 ASAH1 NFKBIZ F3 DNAJA4 AHNAK KRT1 MSLN DUT KRT5 PRSS27 CCNB2 CYSRT1 LYZ MDK MKI67 TUBA1C IER2 YPEL2 GJB2 CFB TREM1 GRHL1 TSPAN6 CAVIN3 HPGD TCN1 SQSTM1 PROM2 MMP1 SAMSN1 TOP2A SERINC1 SLC11A2 MAD2L1 SPP1 UBE2G1 MUC21 ZNF117 LY6D CKAP4 DST STMN1 ZNF185 PI3 APP KIF20B EVPL DUOXA2 UBE2C S100A9 EPS8L1 CKS2 LRATD1 SPINK5 H1-0 TNC PPP1R15A RARRES1 MAL FABP4 CENPW UBE2S LGALS9 FUT3 PHLDB3 WDR45B CKB CFLAR DAPL1 BIRC5 SERPINE2 MSMB CDKN1B CDCA3 WSB1 SPRR1A TMEM184A ZG16B LLGL2 CSTB CKS1B CTSV CXCL3 HM13 AIF1L CD151 CXCL8 CDKN1A SPC25 GPRC5A TK1 SLK ATP12A ZDHHC13 HILPDA DKK3 IL32 COL17A1 DEPP1 MZT1 IER5 BIRC3 CNFN A2ML1 TJP1 CACYBP KLK5 FUT2 NT5C2 EPHA2 HMGB3 EPS8L2 DDX39A KIF23 HOPX GPR15LG C6orf132 LAMC2 ATP1B1 GIPC1 B3GNT7 ASPRV1 ECM1 DMKN DUSP5 SCEL HK2 PLAT TRIP10 EMP1 GZMA TUFT1 CHP1 PPDPF ATOSA HEPHL1 TP53INP2 CLIC3 TOB1 SERPINB7 IRF7 CCNA2 CD55 TGM1 IGFL2 FBXO32 IST1 METRNL CD3E DTX2 GPCPD1 LAPTM5 CENPF ATG9B OVOL1 PLAUR SDC1 DSG3 KRT6A ST14 JPT1 B4GALT5 CSRP2 BASP1 KRTDAP CEACAM5 TOM1 AMOTL2 DDIT4 DNAJB9 SUSD6 MX1 IGFBP2 ANP32B CD52 CARHSP1 RRM2 SERPINH1 MAB21L4 HSPA1B ASPM ANP32E CD2 LAMA3 RAC2 HMGB1 ANXA1 CCL5 SERPINB1 NUPR1 SMIM5 LRRC8A NUSAP1 PLBD1 SECTM1 ELF3 F11R IL1R2 RAN DHRS9 C1R TUBB4B OAS1 IL36RN TPX2 ITGA6 TMBIM1 PPP1CB IER3 LDAF1 ITGA3 CLDN7 CAVIN1 MAP1LC3B AFDN ANGPTL4 SLC6A8 RHOV NCOR2 LGALS7B ARLN CRYAB MBOAT2 HBP1 KRT4 BCAT1 KRT6C NPEPPS MPRIP
